Gene lists read by software from the paper's tables and supplementary files (Rummagene). Names were converted to human gene symbols, whatever the organism studied; row order is not kept.

Genes (7): FBXW7 TET2 RB1 CDKN2A U2AF1 NTRK3 KDM5C
Column: oyaf056_suppl_supplementary_tables_1-3.docx-0-gene

Paper: PMC12342955
